Paper: PMC11885611
Gene lists read by software from the paper's tables and supplementary files (Rummagene). Names were converted to human gene symbols, whatever the organism studied; row order is not kept.

Column: 41598_2025_Article_91344.nxml-Table_2-Gene; 41598_2025_91344_MOESM3_ESM.xlsx-Sheet1-Table_S2_Insights_into_Extracting_Key_Drug_Target_Genes_from_Protein-Protein_Interaction_PPI_Networks
Genes (10): AKT1, APP, DRD2, IL1B, IL6, MAOA, MAOB, SLC6A3, SRC, TNF

Column: 41598_2025_91344_MOESM2_ESM.xlsx-Sheet1-Unnamed_3
Genes (784): ABAT, ABCB1, ABCC1, ABCC9, ABCG2, ABL1, ACACA, ACACB, ACE, ACHE, ACKR3, ACLY, ACP1, ACP3, ADA, ADAM17, ADAMTS4, ADAMTS5, ADCY1, ADH1A, ADH1B, ADH1C, ADH7, ADK, ADORA1, ADORA2A, ADORA2B, ADORA3, ADRA1A, ADRA1B, ADRA1D, ADRA2A, ADRA2B, ADRA2C, ADRB1, ADRB2, ADRB3, AGTR1, AHCY, AHR, AHSA1, AKR1B1, AKR1B10, AKR1C3, AKT1, AKT3, ALB, ALDH1A1, ALDH5A1, ALK, ALOX12, ALOX15, ALOX5, ALOX5AP, ALPG, ALPL, AMY2A, AOC1, AOC3, APEX1, APH1A, APH1B, APP, AR, ASAH1, ATP2A1, ATP4A, ATP4B, AURKA, AURKB, AVPR1A, AVPR2, BACE1, BAX, BBOX1, BCHE, BCL2, BCL2L1, BIRC5, BMP1, BRAF, BRD2, BRD3, BRD4, BRD9, BRPF1, BTK, BUB1, CA1, CA12, CA13, CA14, CA2, CA3, CA4, CA5A, CA5B, CA6, CA7, CA9, CACNA1B, CACNA1C, CACNA2D1, CALCRL, CALM1, CAMK2D, CAPN1, CASP1, CASP2, CASP3, CASP6, CASP7, CASP8, CASP9, CAT, CAV1, CCKBR, CCL2, CCNA1, CCNA2, CCNB1, CCNB2, CCNB3, CCND1, CCNE1, CCNE2, CCNH, CCNT1, CCR1, CCR4, CCR9, CD14, CD38, CD40LG, CDA, CDC25A, CDC25B, CDC45, CDC7, CDK1, CDK2, CDK4, CDK5, CDK5R1, CDK7, CDK9, CDKN1A, CES2, CETP, CFD, CHEK1, CHEK2, CHRM1, CHRM2, CHRM3, CHRM4, CHRM5, CHRNA2, CHRNA3, CHRNA4, CHRNA7, CHRNB2, CHRNB4, CHUK, CISD1, CLDN4, CLK1, CLK2, CLK3, CLK4, CNR1, CNR2, COL1A1, COL3A1, COMT, CPB1, CPB2, CREBBP, CRP, CSF1R, CSNK1A1, CSNK1D, CTRB1, CTSB, CTSC, CTSD, CTSK, CTSL, CXCL10, CXCL11, CXCL2, CXCL8, CXCR1, CXCR2, CXCR3, CYP11B1, CYP17A1, CYP19A1, CYP1A1, CYP1A2, CYP1B1, CYP26A1, CYP26B1, CYP2A6, CYP2C19, CYP2D6, CYP3A4, CYP51A1, DAO, DBF4, DCAF5, DDR1, DDR2, DHCR7, DHFR, DIO1, DNM1, DPEP1, DPP4, DRD1, DRD2, DRD3, DRD4, DRD5, DUOX2, DUT, DYRK1A, DYRK1B, DYRK2, E2F1, E2F2, EDNRA, EDNRB, EEF2K, EGF, EGFR, EGLN1, EGLN2, EGLN3, EHMT2, EIF2AK1, EIF2AK3, EIF6, ELANE, ELK1, ENPEP, ENPP2, EP300, EPHA3, EPHB2, EPHB4, EPHX1, EPHX2, ERBB2, ERBB3, ERN1, ESR1, ESR2, ESRRG, F10, F2, F2R, F3, F7, FAAH, FABP1, FABP2, FABP3, FABP4, FABP5, FAP, FBP1, FCER2, FDFT1, FFAR1, FFAR4, FGF1, FGF2, FGFR1, FGFR2, FGR, FKBP1A, FLT1, FLT3, FLT4, FNTA, FNTB, FOLH1, FOS, FTO, FUCA1, FUT7, FYN, G6PD, GAA, GABBR1, GABBR2, GABRA1, GABRA2, GABRA3, GABRA5, GABRA6, GABRB2, GABRB3, GABRG2, GABRR1, GAK, GAPDH, GBA1, GCG, GCGR, GCK, GFPT1, GJA1, GLI1, GLI2, GLO1, GLRA1, GPBAR1, GPR35, GPR84, GRB2, GRIA1, GRIA2, GRIA4, GRIK1, GRIK2, GRIK3, GRIK5, GRK2, GRK3, GRK5, GRK6, GRM1, GRM2, GRM3, GRM4, GRM5, GRM6, GRM7, GRM8, GSK3A, GSK3B, GSTK1, GSTM1, GSTM2, GSTP1, HAO1, HAS2, HCK, HCRTR1, HCRTR2, HDAC1, HDAC11, HDAC2, HDAC3, HDAC4, HDAC6, HDAC8, HERC5, HIF1A, HK1, HK2, HLCS, HMGCR, HMOX1, HPRT1, HPSE, HRAS, HRH1, HRH2, HRH3, HRH4, HSD11B1, HSD11B2, HSD17B1, HSD17B2, HSD17B3, HSF1, HSP90AA1, HSP90AB1, HSP90B1, HSPA1A, HSPA8, HSPB1, HTR1A, HTR1B, HTR2A, HTR2B, HTR2C, HTR3A, HTR4, HTR6, HTR7, IARS1, ICAM1, IDH1, IDO1, IFNG, IGF1R, IGF2, IGFBP3, IKBKB, IKBKG, IL10, IL1A, IL1B, IL2, IL6, IL6ST, ILK, IMPDH2, INSR, IRAK4, IRF1, ITGAL, ITGB2, ITK, JAK1, JAK2, JAK3, JUN, KCNH2, KCNN1, KCNN2, KCNN3, KDM1A, KDM2A, KDM4C, KDM4E, KDM5C, KDR, KIF11, KIT, KMO, KYNU, LAP3, LBP, LCK, LDHA, LDHB, LGALS3, LGALS4, LGALS8, LGALS9, LGMN, LNPEP, LRRK2, LTA4H, LYN, LYZ, MAOA, MAOB, MAP2, MAP2K1, MAP3K7, MAPK1, MAPK10, MAPK14, MAPK8, MAPK9, MAPKAPK2, MCL1, MDM2, MELK, MET, MGAM, MGMT, MIF, MKNK1, MKNK2, MME, MMP1, MMP10, MMP12, MMP13, MMP14, MMP2, MMP3, MMP7, MMP8, MMP9, MPO, MTNR1A, MTNR1B, MTOR, MYC, NAALAD2, NAMPT, NAT1, NCF1, NCOA1, NCOA2, NCSTN, NEU4, NFE2L2, NFKBIA, NKX3-1, NLRP3, NMBR, NMUR2, NOS1, NOS2, NOS3, NOX4, NPC1L1, NPEPPS, NPY5R, NQO1, NQO2, NR0B2, NR1H2, NR1H3, NR1H4, NR1I2, NR1I3, NR3C1, NR3C2, NTRK1, NTRK2, NUDT1, OAT, ODC1, OPRD1, OPRK1, OPRM1, OXTR, P2RX7, P2RY1, P2RY12, PAM, PARP1, PARP10, PARP2, PCNA, PCOLCE, PCSK7, PDE10A, PDE11A, PDE1A, PDE1B, PDE2A, PDE3A, PDE3B, PDE4A, PDE4B, PDE4C, PDE4D, PDE5A, PDE6C, PDE7A, PDE9A, PDGFRA, PDGFRB, PDK1, PFKFB3, PGGT1B, PGK1, PGR, PHF8, PI4KB, PIK3C2B, PIK3CA, PIK3CB, PIK3CD, PIK3CG, PIK3R1, PIM1, PIM2, PIM3, PLA2G4A, PLA2G7, PLAA, PLAT, PLAU, PLCG1, PLG, PLK1, PLK4, PNMT, PNP, POLA1, POLB, PON1, POR, PORCN, PPARA, PPARD, PPARG, PPIA, PPM1B, PPP1CC, PPP2CA, PPP2R5A, PPP3CA, PRCP, PREP, PRKACA, PRKCA, PRKCB, PRKCD, PRKCE, PRKCG, PRKCH, PRKCQ, PRKCZ, PRKDC, PRSS1, PSEN1, PSEN2, PSENEN, PSMB5, PSMB8, PSMB9, PSMD3, PTAFR, PTEN, PTGDR2, PTGER1, PTGER2, PTGER3, PTGER4, PTGES, PTGFR, PTGS1, PTGS2, PTK2, PTK2B, PTPN1, PTPN2, PTPN6, PTPRA, PTPRC, PTPRCAP, PTPRG, PYGL, QPCT, QTRT1, RAF1, RAMP1, RARA, RARB, RARG, RASA1, RASSF1, RB1, RBBP9, RBP4, RELA, REN, RET, RIPK2, ROCK2, RORA, RORB, RORC, ROS1, RPS6KA3, RPS6KA5, RPS6KB1, RUNX1T1, RUNX2, RXRA, RXRB, RXRG, S1PR1, S1PR3, S1PR4, S1PR5, SAE1, SCD, SCN10A, SCN5A, SCN9A, SELE, SERPINA6, SERPINE1, SF3B3, SHBG, SHH, SI, SIGMAR1, SIRT1, SIRT2, SLC16A1, SLC18A2, SLC1A1, SLC1A2, SLC22A12, SLC22A6, SLC27A4, SLC28A3, SLC29A1, SLC2A1, SLC2A4, SLC47A1, SLC5A1, SLC5A2, SLC5A4, SLC6A1, SLC6A11, SLC6A12, SLC6A13, SLC6A2, SLC6A3, SLC6A4, SLC7A5, SLC8A1, SLC9A1, SLPI, SOD1, SPP1, SQLE, SRC, SRD5A1, SRD5A2, SREBF2, SSTR1, SSTR2, SSTR3, SSTR4, SSTR5, ST14, STAT1, STAT3, STAT6, STK17A, STK17B, SUV39H1, SYK, TAAR1, TAB1, TACR1, TBXA2R, TBXAS1, TDP1, TEK, TERT, TGFB1, TGFBR1, TGM1, TGM2, TGM3, TH, THBD, THRA, THRB, TLR9, TMPRSS6, TNF, TNIK, TNK2, TNKS, TNKS2, TNNC1, TNNI3, TNNI3K, TNNT2, TOP1, TOP2A, TP53, TREH, TRPA1, TRPV1, TRPV4, TSPO, TTK, TTR, TUBB1, TYK2, TYMP, TYR, UBA2, UGT2B7, USP7, VAV1, VCAM1, VCP, VDR, VEGFA, WEE1, XDH, XIAP, YES1
